Gene lists read by software from the paper's tables and supplementary files (Rummagene). Names were converted to human gene symbols, whatever the organism studied; row order is not kept.

Genes (406): ABCB7, ABHD11, ABLIM3, ACKR5, ACSL4, ADA, ADAM12, ADGRF3, ADGRL2, ADGRL3, ADH1A, ADH1B, ADH4, ADH5, ADH6, ADNP2, AFM, AGAP4, AGAP9, AKR1C1, ALDH1A2, ALDOB, ANAPC1, ANXA8, ANXA8L1, AOC3, APEH, APOC1, ARHGEF2, ARL17A, AZGP1, BCAR3, BCL11A, BCL2L10, BTG3, C2orf72, C8A, CA7, CADM1, CADPS2, CAMSAP2, CARMIL1, CCDC68, CCN5, CCNG1, CDC25C, CDO1, CEP135, CEP85, CHN2, CHRD, CIMIP5, CNTNAP3B, CORO1C, CP, CPB2, CPS1, CRAT, CSTPP1, CTDSPL, CUTA, CUX1, CXADR, CYB5D1, CYP2A7, CYP4V2, DBN1, DCP1B, DCXR, DEFB109B, DEFB130A, DGCR2, DIAPH2, DISP1, DLGAP1, DNA2, DNAJC22, DOLPP1, EBF1, EEF1AKMT2, EFCAB13, EGLN3, EHF, ELOVL2, ENDOU, EPHB1, ERGIC3, ERMARD, ERRFI1, F10, F11, F3, FABP1, FAM117A, FAM25C, FAM53B, FAM53C, FEZF1, FGGY, FHL2, FIGNL2, FKBP6, FOXA2, FOXD4, FRMPD2, FRRS1L, FXYD5, FZD10, GDF10, GDF2, GGH, GIMAP8, GLYATL1, GLYR1, GNAI2, GNAT1, GNB5, GOLGA6L1, GOLGA6L10, GOLGA6L9, GPHN, GPHRB, GPR65, GRHL2, GRK6, GSTA2, HAAO, HAS2, HEY2, HGD, HHLA2, HM13, HNF4A, HOXA3, HOXA4, HOXA5, HOXA6, HOXA7, HOXA9, HOXB6, HOXB7, HOXB8, HOXB9, HOXC4, HOXD1, HOXD3, HRCT1, HSD11B1, HTR2A, IFNE, INHBC, IQSEC1, IQSEC3, IRF2, IRX5, ITGA9, KCNK15, KCNQ1, KCTD6, KHDRBS2, KIFC1, KLHL1, KLRC4, KLRC4-KLRK1, KLRK1, KPLCE, KRTAP5-6, LAPTM5, LHFPL6, LIMS3, LMF1, LRCOL1, LRMDA, LRRC45, LTA4H, LUC7L3, MAGOHB, MALL, MAPT, MARCKS, MATN1, MBL2, MBNL1, MBNL2, MECOM, MEF2C, MEIS1, MEOX2, MINDY2, MKLN1, MMP9, MNX1, MOB2, MRPS18B, MRTFA, MSI2, MST1, MT1A, MT1B, MT1E, MT1G, MT1H, MT1HL1, MT1M, MT1X, MT2A, MTA3, MTERF1, MTHFS, MTRF1, MYC, MYH15, MYH9, MYO5C, MYOT, NAA38, NBEA, NBPF10, NBPF11, NBPF8, NBPF9, NCAM2, NCF1, NCKAP5, NFIL3, NID1, NOMO2, NPHP1, NPIPB3, NPIPB7, NPSR1, NUDCD2, NUTM2G, OXER1, P2RX2, PAH, PAK3, PARD6G, PBX1, PCSK6, PCSK9, PDGFRA, PDHB, PDS5B, PHF1, PLGLB2, PML, POLR2H, PPARA, PPIAL4A, PPIP5K1, PPP1R10, PPP1R2B, PRKD1, PROX1, PROZ, PRR15, PRR20D, PRR7, PSG1, PSG3, PSMD1, PTGES2, PTPA, PTPN20, PXK, QDPR, R3HDM2, RAB11FIP2, RAB27B, RAC3, RAD51B, RAPGEF3, RBP3, RDH16, RFNG, RFTN1, RGPD1, RGPD5, RGPD6, RIPK2, RIPK4, RMND5A, RNF123, RNF139, ROGDI, ROR1, ROR2, RORA, RPAP3, RPH3AL, RPS17, RUFY4, RUNX1, SAMD4A, SAMD4B, SBSPON, SCN8A, SELPLG, SEMA3B, SEPTIN12, SEPTIN6, SERP2, SERPINA4, SERPING1, SETBP1, SFTPD, SLAMF9, SLC12A5, SLC17A1, SLC19A3, SLC25A16, SLC25A25, SLC25A52, SLC2A2, SLC38A3, SLC44A3, SLC6A12, SLC7A1, SLCO4A1, SLITRK5, SMAD3, SMAD5, SMIM14, SMOC1, SNRPA1, SNRPN, SNX10, SOD1, SOX6, SOX8, SOX9, SPAG4, SPATA31A5, SPDYE8, SRD5A2, SRL, SSR2, ST20-MTHFS, STN1, SUGCT, SYCP2L, SYNGAP1, SYT1, TAC3, TAF3, TAGAP, TENM2, TENM3, TES, THPO, TIAL1, TLK2, TMEM132D, TMEM14B, TMEM252, TNFSF14, TPT1, TRAPPC8, TSPEAR, TTC6, TTLL2, UBE3A, UGT1A1, UGT1A10, UGT1A3, UGT1A4, UGT1A5, UGT1A6, UGT1A7, UGT1A8, UGT1A9, UGT8, USP17L2, USP17L3, USP17L7, USP17L8, USP24, WASHC2A, WLS, WNT5B, WT1, XKR6, ZBTB16, ZBTB20, ZBTB39, ZC3H13, ZFAT, ZFHX4, ZFPM2, ZNF107, ZNF189, ZNF281, ZNF32, ZNF322, ZNF354A, ZNF407, ZNF462, ZNF488, ZNF521, ZNF705A, ZNF705B, ZNF705D, ZNF827, ZNG1A, ZNG1E
Column: 12864_2018_5133_MOESM5_ESM.docx-0-Gene_symbol
Caption: further investigate the potential functions of dysregulated lncRNAs, we performed a genome-wide evaluation for **5**  Table S3. Adjacent genes of dysregulated lncRNAs. (DOCX 80 kb)

Genes (212): A2M, ABCF1, ABR, ACKR1, ADA, ADIPOQ, AGTR1, AHSG, AIF1, AIM2, AK7, AKT1, ALG3, ALOX5, ALOX5AP, ANXA1, AOC3, APCS, APOA1, APOC3, APOE, APOL2, APOL3, AXL, BDKRB1, BDKRB2, BMP2, BMP6, C3, C3AR1, C8A, C8B, CCL17, CCL20, CCL22, CD14, CD163, CD276, CD40, CD44, CD47, CD59, CDO1, CELA1, CHID1, CHST2, CLEC7A, CRH, CRP, CSF1R, CTNNBIP1, CX3CL1, CXCL1, CXCL10, CXCL11, CXCL2, CXCL3, CXCL6, CXCL8, CXCL9, CXCR1, CXCR2, CYBB, DEAF1, DUSP10, EPHX2, F12, F2, F3, FCER1A, FFAR3, GAL, GATA3, GBA1, GPX1, GSTP1, H2BC1, HCK, HDAC4, HDAC7, HDAC9, HLA-DRB1, HMGB1, HMOX1, HNRNPA0, HRH4, HYAL1, HYAL2, HYAL3, IDO1, IER3, IFI16, IFNA2, IL12B, IL13, IL17A, IL17B, IL17F, IL1A, IL1B, IL1RN, IL23A, IL23R, IL27, IL3, IL36A, IL36B, IL36G, IL37, IL4, IL5, IL6ST, IL9, INS, ISL1, ITGB2, JAM3, KCNJ10, KDM6B, KIT, KL, KLF4, KLKB1, KLRG1, KNG1, LAT, LIAS, LTA, LTA4H, LY96, MAS1, MBL2, MECOM, MEFV, MEP1B, MPHOSPH8, MVK, MYD88, NAIP, NANOS2, NCF1, NCR3, NFAM1, NFE2L1, NFKB1, NFKBID, NLRC4, NOD1, NOD2, NOTCH2, NPFF, NR1H3, NR4A2, NUPR1, OLR1, OTULIN, PARK7, PER1, PIK3CD, PIK3CG, PNMA2, PPARG, PRKD1, PROK2, PTGES, PTX3, PXK, RARRES2, REG3A, REG3G, RIPK2, RORA, RPS19, S100A12, S100A8, S100A9, S1PR3, SCUBE1, SDC1, SELENOS, SEMA7A, SERPINA1, SERPINA3, SERPINC1, SERPINE1, SERPING1, SLC11A1, SMAD1, SMAD3, SPN, STAT3, STAT5A, STAT5B, SYK, TFF2, TGFB1, TICAM2, TLR1, TLR10, TLR3, TLR5, TLR6, TMED7-TICAM2, TNF, TNFRSF1B, TNFSF4, TOLLIP, TRIL, TUSC2, UGT1A1, YWHAZ, ZFP36
Column: 12864_2018_5133_MOESM7_ESM.docx-0-Gene_symbol
Caption: that 184 of the 583 lncRNAs were located nearby inflammation related genes (Additional file **7**)  Table S5. Dysregulated lncRNAs adjacent to inflammatory genes. (DOCX 50 kb)

Paper: PMC6180422
